Paper: PMC7054428
Source: Rummagene, which extracts columns of genes from supplementary tables. Genes are given as human symbols even where the study used another organism, and not in the table's order.

Column: 41598_2020_60688_MOESM3_ESM.xlsx-Sheet1-human_transcription_factors
Caption: ECs, we first analyzed published gene profiling datasets from non- and CNS-derived murine ECs (GSE3580**2**)  Supplementary Table 2
Genes (1656): ADNP ADNP2 AEBP1 AEBP2 AFDN AFF1 AFF2 AFF3 AFF4 AHCTF1 AHR AHRR AIRE AKNA ALX1 ALX3 ALX4 ANKZF1 AR ARGFX ARHGAP35 ARID1A ARID1B ARID2 ARID3A ARID3B ARID4A ARID4B ARID5A ARID5B ARNT ARNT2 ARX ASCL1 ASCL2 ASH1L ASH2L ATF1 ATF2 ATF3 ATF4 ATF5 ATF6 ATF6B ATF7 ATOH1 ATOH7 ATOH8 ATRX ATXN7 BACH1 BACH2 BARHL1 BARHL2 BARX1 BARX2 BATF BATF2 BATF3 BBX BCL11A BCL11B BCL3 BCL6 BCL6B BCLAF1 BHLHA15 BHLHE22 BHLHE23 BHLHE40 BHLHE41 BMAL1 BMAL2 BMP2 BNC1 BNC2 BOLA1 BOLA3 BPTF BRCA1 BSX CAMTA1 CAMTA2 CARHSP1 CASZ1 CBFB CDC5L CDX1 CDX2 CEBPA CEBPB CEBPD CEBPE CEBPG CEBPZ CENPT CERS3 CERS6 CHAMP1 CIC CIZ1 CLOCK CNOT4 CRAMP1 CREB1 CREB3 CREB3L1 CREB3L2 CREB3L3 CREB3L4 CREB5 CREBBP CREBL2 CREBZF CREM CRX CSRNP1 CSRNP2 CSRNP3 CTCF CTCFL CUX1 CUX2 CXXC1 DACH1 DACH2 DBP DBX1 DBX2 DDB2 DDIT3 DEAF1 DLX1 DLX2 DLX3 DLX4 DLX5 DLX6 DMAP1 DMBX1 DMRT1 DMRT2 DMRTA1 DMRTA2 DMRTB1 DMRTC2 DMTF1 DNAAF9 DNAJC1 DNAJC2 DNAJC21 DNMT1 DNMT3A DNMT3B DNMT3L DPF1 DPF2 DPF3 DR1 DRAP1 DRGX E2F1 E2F2 E2F3 E2F4 E2F5 E2F6 E2F7 E2F8 E4F1 EBF1 EBF2 EBF3 EBF4 EGR1 EGR2 EGR3 EGR4 EHF ELF1 ELF2 ELF3 ELF4 ELF5 ELK1 ELK3 ELK4 EMX1 EMX2 EN1 EN2 ENO1 EOMES EPAS1 ERF ERG ESR1 ESR2 ESRRA ESRRB ESRRG ESX1 ETS1 ETS2 ETV1 ETV2 ETV3 ETV3L ETV4 ETV5 ETV6 ETV7 EVX1 EZH1 EZH2 FAM170A FERD3L FEV FEZF1 FEZF2 FIZ1 FLI1 FOS FOSB FOSL1 FOSL2 FOXA1 FOXA2 FOXA3 FOXB1 FOXB2 FOXC1 FOXC2 FOXD1 FOXD2 FOXD3 FOXE1 FOXE3 FOXF1 FOXF2 FOXG1 FOXH1 FOXI1 FOXI2 FOXI3 FOXJ1 FOXJ2 FOXJ3 FOXK1 FOXK2 FOXL1 FOXL2 FOXM1 FOXN1 FOXN2 FOXN3 FOXN4 FOXO1 FOXO3 FOXO4 FOXO6 FOXP1 FOXP2 FOXP3 FOXP4 FOXQ1 FOXR1 FOXR2 FOXS1 FUBP1 FUBP3 GABPA GABPB1 GABPB2 GATA1 GATA2 GATA3 GATA4 GATA5 GATA6 GATAD1 GATAD2A GATAD2B GBX1 GBX2 GCFC2 GCM1 GCM2 GFI1 GFI1B GLI1 GLI2 GLI3 GLI4 GLIS1 GLIS2 GLIS3 GMEB1 GMEB2 GON4L GPRASP3 GRHL1 GRHL2 GRHL3 GSC GSX1 GSX2 GTF2I GTF3A GZF1 HAND1 HAND2 HBP1 HDX HES1 HES2 HES3 HES4 HES5 HES6 HES7 HESX1 HEY1 HEY2 HEYL HHEX HIC1 HIC2 HIF1A HIF3A HINFP HIVEP1 HIVEP2 HIVEP3 HLF HLTF HLX HMBOX1 HMG20A HMG20B HMGA1 HMGA2 HMGXB3 HMGXB4 HMX1 HMX2 HMX3 HNF1A HNF1B HNF4A HNF4G HOMEZ HOPX HOXA1 HOXA10 HOXA11 HOXA13 HOXA2 HOXA3 HOXA4 HOXA5 HOXA6 HOXA7 HOXA9 HOXB1 HOXB13 HOXB2 HOXB3 HOXB4 HOXB5 HOXB6 HOXB7 HOXB8 HOXB9 HOXC10 HOXC11 HOXC12 HOXC13 HOXC4 HOXC5 HOXC6 HOXC8 HOXC9 HOXD1 HOXD10 HOXD11 HOXD12 HOXD13 HOXD3 HOXD4 HOXD8 HOXD9 HSF1 HSF2 HSF4 HSF5 HSFX1 ID1 ID2 ID3 ID4 IFI16 IKZF1 IKZF2 IKZF3 IKZF4 IKZF5 INSM1 INSM2 IRF1 IRF2 IRF3 IRF4 IRF5 IRF6 IRF7 IRF8 IRF9 IRX1 IRX2 IRX3 IRX4 IRX5 IRX6 ISL1 ISL2 ISX JARID2 JAZF1 JDP2 JUN JUNB JUND KAT5 KAT6A KAT6B KAT7 KAT8 KCMF1 KCNIP3 KDM2A KDM5A KDM5B KDM5C KDM5D KHSRP KIAA1549 KLF1 KLF10 KLF11 KLF12 KLF13 KLF15 KLF16 KLF17 KLF2 KLF3 KLF4 KLF5 KLF6 KLF7 KLF8 KLF9 KMT2A KMT2C KMT2E KRABD5 L3MBTL2 L3MBTL3 L3MBTL4 LBX1 LBX2 LCOR LCORL LEF1 LHX1 LHX2 LHX3 LHX4 LHX5 LHX6 LHX8 LHX9 LMX1A LMX1B LRRFIP1 LRRFIP2 LYAR LYL1 MAEL MAF MAF1 MAFA MAFB MAFF MAFG MAFK MATR3 MAX MAZ MBD1 MBD2 MBD3 MBD4 MBD5 MBD6 MBNL3 MECOM MECP2 MEF2A MEF2B MEF2C MEF2D MEIS1 MEIS2 MEIS3 MEOX1 MEOX2 MESP1 MESP2 MGA MIDEAS MIER1 MIER2 MIER3 MIS18BP1 MITF MIXL1 MKX MLLT1 MLLT10 MLLT11 MLLT3 MLLT6 MLX MLXIP MLXIPL MNT MNX1 MSC MSX1 MSX2 MTA1 MTA2 MTA3 MTF1 MTF2 MXD1 MXD3 MXD4 MXI1 MYB MYBL1 MYBL2 MYC MYCL MYCN MYF5 MYF6 MYNN MYOD1 MYOG MYRF MYSM1 MYT1 MYT1L MZF1 NANOG NANOGP8 NCOA1 NCOA2 NCOA3 NCOA4 NCOA5 NCOA6 NCOA7 NCOR1 NCOR2 NEUROD1 NEUROD2 NEUROD4 NEUROD6 NEUROG1 NEUROG2 NEUROG3 NFAT5 NFATC1 NFATC2 NFATC3 NFATC4 NFE2 NFE2L1 NFE2L2 NFE2L3 NFIA NFIB NFIC NFIL3 NFIX NFKB1 NFKB2 NFKBIA NFKBIB NFKBID NFKBIE NFKBIL1 NFKBIZ NFRKB NFX1 NFXL1 NFYA NFYB NFYC NHLH1 NHLH2 NKRF NKX1-2 NKX2-1 NKX2-2 NKX2-3 NKX2-4 NKX2-5 NKX2-6 NKX2-8 NKX3-1 NKX3-2 NKX6-1 NKX6-2 NKX6-3 NOC3L NOC4L NONO NPAS1 NPAS2 NPAS3 NPAS4 NR0B1 NR0B2 NR1D1 NR1D2 NR1H2 NR1H3 NR1H4 NR1I2 NR1I3 NR2C1 NR2C2 NR2E1 NR2E3 NR2F1 NR2F2 NR2F6 NR3C1 NR3C2 NR4A1 NR4A2 NR4A3 NR5A1 NR5A2 NR6A1 NRF1 NRL NSD2 OLIG1 OLIG2 OLIG3 ONECUT1 ONECUT2 ONECUT3 OSR1 OSR2 OTX1 OTX2 OVOL1 OVOL2 PARP1 PARP12 PATZ1 PAWR PAX1 PAX2 PAX3 PAX4 PAX5 PAX6 PAX7 PAX8 PAX9 PAXBP1 PBRM1 PBX1 PBX2 PBX3 PBX4 PCBP1 PCBP2 PCBP3 PCBP4 PCGF6 PDX1 PEG3 PGR PHB1 PHB2 PHF20 PHF5A PHOX2A PHOX2B PHTF1 PHTF2 PITX1 PITX2 PITX3 PKNOX1 PKNOX2 PLAG1 PLAGL1 PLAGL2 PLEK POGZ POU1F1 POU2AF1 POU2F1 POU2F2 POU2F3 POU3F1 POU3F2 POU3F3 POU3F4 POU4F1 POU4F2 POU4F3 POU5F1 POU5F1B POU5F2 POU6F1 POU6F2 PPARA PPARD PPARG PPP1R13L PRDM1 PRDM10 PRDM11 PRDM13 PRDM14 PRDM15 PRDM16 PRDM2 PRDM4 PRDM5 PRDM6 PRDM8 PREB PROX1 PRRX1 PRRX2 PSPC1 PTF1A PURA PURB PURG RARA RARB RARG RAX RAX2 RBAK RBM22 RBPJ RBPJL RC3H1 RC3H2 RCOR1 RCOR2 RCOR3 REL RELA RELB RERE REST RFX1 RFX2 RFX3 RFX4 RFX5 RFX6 RFX7 RFX8 RFXANK RFXAP RHOXF1 RLF RORA RORB RORC RREB1 RUNX1 RUNX1T1 RUNX2 RUNX3 RXRA RXRB RXRG SALL1 SALL2 SALL3 SALL4 SATB1 SATB2 SCAPER SCRT1 SCRT2 SEBOX SETBP1 SFPQ SHOX SHOX2 SIM1 SIM2 SIX1 SIX2 SIX3 SIX4 SIX5 SIX6 SKI SKIL SKOR1 SLC30A9 SMAD1 SMAD2 SMAD3 SMAD4 SMAD5 SMAD6 SMAD7 SMAD9 SMARCA1 SMARCA2 SMARCA4 SMARCA5 SMARCAD1 SMARCAL1 SMARCB1 SMARCC1 SMARCC2 SMARCD1 SMARCD2 SMARCD3 SMARCE1 SNAI1 SNAI2 SNAI3 SNAPC4 SOHLH1 SOHLH2 SOX1 SOX10 SOX11 SOX12 SOX13 SOX14 SOX15 SOX17 SOX18 SOX2 SOX21 SOX3 SOX30 SOX4 SOX5 SOX6 SOX7 SOX8 SOX9 SP1 SP100 SP110 SP140 SP140L SP2 SP3 SP4 SP5 SP6 SP7 SP8 SP9 SPDEF SPI1 SPIB SPIC SPZ1 SREBF1 SREBF2 SRF SSRP1 ST18 STAT1 STAT2 STAT3 STAT4 STAT5A STAT5B STAT6 TADA2A TADA2B TAF1 TAL1 TAX1BP1 TAX1BP3 TBP TBPL1 TBR1 TBX1 TBX15 TBX18 TBX19 TBX2 TBX20 TBX21 TBX22 TBX3 TBX4 TBX5 TBX6 TCF12 TCF15 TCF19 TCF20 TCF21 TCF23 TCF24 TCF25 TCF3 TCF4 TCF7 TCF7L1 TCF7L2 TCFL5 TEAD1 TEAD2 TEAD3 TEAD4 TEF TERB1 TERF1 TERF2 TET1 TET2 TET3 TFAM TFAP2A TFAP2B TFAP2C TFAP4 TFB1M TFB2M TFCP2 TFCP2L1 TFDP1 TFDP2 TFDP3 TFE3 TFEB TFEC TGIF1 TGIF2 TGIF2LX THAP1 THAP10 THAP11 THAP12 THAP2 THAP3 THAP4 THAP5 THAP6 THAP7 THAP8 THAP9 THRA THRB TLX1 TLX2 TLX3 TOE1 TONSL TOPORS TOX TOX2 TOX3 TOX4 TP53 TP63 TP73 TRERF1 TRPS1 TSC22D1 TSC22D2 TSC22D3 TSC22D4 TSHZ1 TSHZ2 TSHZ3 TTF1 TTF2 TUB TUT4 TUT7 TWIST1 TWIST2 UBP1 UBTF UNCX UNK UNKL USF1 USF2 USF3 UTF1 VAX1 VAX2 VDR VENTX VEZF1 VSX1 VSX2 WDHD1 WIZ WT1 XBP1 YBX1 YBX2 YBX3 YEATS2 YEATS4 YY1 ZBED1 ZBED2 ZBED3 ZBED4 ZBED5 ZBP1 ZBTB1 ZBTB10 ZBTB11 ZBTB12 ZBTB14 ZBTB16 ZBTB17 ZBTB18 ZBTB2 ZBTB20 ZBTB21 ZBTB22 ZBTB24 ZBTB25 ZBTB26 ZBTB3 ZBTB32 ZBTB33 ZBTB34 ZBTB35 ZBTB37 ZBTB38 ZBTB39 ZBTB4 ZBTB40 ZBTB41 ZBTB42 ZBTB43 ZBTB44 ZBTB45 ZBTB46 ZBTB47 ZBTB48 ZBTB49 ZBTB5 ZBTB6 ZBTB7A ZBTB7B ZBTB7C ZBTB8A ZBTB8B ZBTB9 ZC3H10 ZC3H11A ZC3H12A ZC3H13 ZC3H14 ZC3H15 ZC3H18 ZC3H3 ZC3H4 ZC3H6 ZC3H7A ZC3H7B ZC3H8 ZEB1 ZEB2 ZFAT ZFHX2 ZFHX3 ZFHX4 ZFP1 ZFP14 ZFP2 ZFP3 ZFP30 ZFP36L1 ZFP36L2 ZFP37 ZFP41 ZFP42 ZFP57 ZFP62 ZFP64 ZFP69 ZFP69B ZFP82 ZFP90 ZFP91 ZFPM1 ZFPM2 ZFX ZFY ZFYVE26 ZGLP1 ZGPAT ZHX1 ZHX2 ZHX3 ZIC1 ZIC2 ZIC3 ZIC4 ZIC5 ZIK1 ZIM2 ZKSCAN1 ZKSCAN2 ZKSCAN3 ZKSCAN4 ZKSCAN5 ZKSCAN7 ZKSCAN8 ZMAT1 ZMAT2 ZMAT3 ZMAT4 ZMAT5 ZNF10 ZNF100 ZNF101 ZNF106 ZNF107 ZNF112 ZNF114 ZNF117 ZNF12 ZNF121 ZNF124 ZNF132 ZNF133 ZNF134 ZNF135 ZNF136 ZNF138 ZNF14 ZNF140 ZNF141 ZNF142 ZNF143 ZNF146 ZNF148 ZNF154 ZNF155 ZNF157 ZNF16 ZNF160 ZNF165 ZNF169 ZNF17 ZNF174 ZNF175 ZNF177 ZNF18 ZNF180 ZNF181 ZNF182 ZNF184 ZNF189 ZNF19 ZNF195 ZNF197 ZNF2 ZNF20 ZNF200 ZNF202 ZNF205 ZNF207 ZNF208 ZNF211 ZNF212 ZNF213 ZNF214 ZNF215 ZNF217 ZNF219 ZNF22 ZNF221 ZNF222 ZNF223 ZNF224 ZNF225 ZNF226 ZNF227 ZNF229 ZNF23 ZNF230 ZNF232 ZNF233 ZNF234 ZNF235 ZNF236 ZNF239 ZNF24 ZNF248 ZNF25 ZNF250 ZNF251 ZNF253 ZNF254 ZNF256 ZNF257 ZNF26 ZNF260 ZNF263 ZNF264 ZNF266 ZNF267 ZNF268 ZNF273 ZNF274 ZNF275 ZNF276 ZNF277 ZNF28 ZNF280A ZNF280B ZNF280C ZNF280D ZNF281 ZNF282 ZNF283 ZNF284 ZNF285 ZNF287 ZNF292 ZNF296 ZNF3 ZNF30 ZNF300 ZNF302 ZNF304 ZNF311 ZNF316 ZNF317 ZNF318 ZNF319 ZNF32 ZNF320 ZNF322 ZNF324 ZNF324B ZNF326 ZNF329 ZNF331 ZNF333 ZNF334 ZNF335 ZNF337 ZNF33A ZNF33B ZNF34 ZNF341 ZNF343 ZNF345 ZNF346 ZNF347 ZNF35 ZNF350 ZNF354A ZNF354B ZNF354C ZNF358 ZNF362 ZNF365 ZNF366 ZNF367 ZNF37A ZNF382 ZNF383 ZNF384 ZNF385A ZNF385B ZNF385C ZNF385D ZNF391 ZNF394 ZNF395 ZNF396 ZNF397 ZNF398 ZNF407 ZNF408 ZNF41 ZNF410 ZNF414 ZNF415 ZNF416 ZNF417 ZNF418 ZNF419 ZNF420 ZNF423 ZNF425 ZNF426 ZNF428 ZNF429 ZNF43 ZNF430 ZNF431 ZNF432 ZNF433 ZNF436 ZNF438 ZNF439 ZNF44 ZNF440 ZNF441 ZNF442 ZNF443 ZNF444 ZNF445 ZNF446 ZNF449 ZNF45 ZNF451 ZNF454 ZNF460 ZNF461 ZNF462 ZNF467 ZNF468 ZNF469 ZNF470 ZNF471 ZNF473 ZNF474 ZNF48 ZNF480 ZNF483 ZNF484 ZNF485 ZNF486 ZNF487 ZNF488 ZNF490 ZNF491 ZNF492 ZNF493 ZNF496 ZNF497 ZNF500 ZNF501 ZNF502 ZNF503 ZNF506 ZNF507 ZNF510 ZNF511 ZNF512 ZNF512B ZNF513 ZNF514 ZNF516 ZNF517 ZNF518A ZNF518B ZNF519 ZNF521 ZNF524 ZNF525 ZNF526 ZNF527 ZNF528 ZNF529 ZNF530 ZNF532 ZNF534 ZNF536 ZNF540 ZNF541 ZNF543 ZNF544 ZNF546 ZNF547 ZNF548 ZNF549 ZNF550 ZNF551 ZNF552 ZNF554 ZNF555 ZNF556 ZNF557 ZNF558 ZNF559 ZNF560 ZNF561 ZNF562 ZNF563 ZNF564 ZNF565 ZNF566 ZNF567 ZNF568 ZNF569 ZNF57 ZNF570 ZNF571 ZNF572 ZNF573 ZNF574 ZNF575 ZNF576 ZNF577 ZNF578 ZNF579 ZNF580 ZNF581 ZNF582 ZNF583 ZNF584 ZNF585A ZNF585B ZNF586 ZNF587 ZNF589 ZNF592 ZNF593 ZNF594 ZNF595 ZNF596 ZNF597 ZNF598 ZNF599 ZNF600 ZNF605 ZNF606 ZNF607 ZNF608 ZNF609 ZNF610 ZNF611 ZNF613 ZNF614 ZNF615 ZNF616 ZNF618 ZNF619 ZNF620 ZNF621 ZNF622 ZNF623 ZNF624 ZNF625 ZNF626 ZNF627 ZNF628 ZNF629 ZNF639 ZNF641 ZNF644 ZNF646 ZNF649 ZNF652 ZNF653 ZNF654 ZNF655 ZNF66 ZNF660 ZNF662 ZNF664 ZNF665 ZNF667 ZNF668 ZNF669 ZNF670 ZNF671 ZNF672 ZNF674 ZNF675 ZNF676 ZNF677 ZNF678 ZNF680 ZNF681 ZNF682 ZNF683 ZNF684 ZNF687 ZNF688 ZNF689 ZNF69 ZNF691 ZNF692 ZNF695 ZNF696 ZNF697 ZNF699 ZNF7 ZNF70 ZNF700 ZNF701 ZNF703 ZNF704 ZNF705A ZNF706 ZNF707 ZNF708 ZNF709 ZNF71 ZNF710 ZNF711 ZNF713 ZNF714 ZNF716 ZNF717 ZNF718 ZNF721 ZNF724 ZNF726 ZNF727 ZNF729 ZNF730 ZNF732 ZNF737 ZNF74 ZNF740 ZNF746 ZNF747 ZNF749 ZNF750 ZNF75A ZNF75D ZNF76 ZNF761 ZNF763 ZNF764 ZNF765 ZNF766 ZNF768 ZNF77 ZNF770 ZNF771 ZNF772 ZNF773 ZNF774 ZNF775 ZNF776 ZNF777 ZNF778 ZNF780A ZNF780B ZNF782 ZNF783 ZNF784 ZNF785 ZNF786 ZNF787 ZNF789 ZNF79 ZNF790 ZNF791 ZNF792 ZNF793 ZNF799 ZNF8 ZNF800 ZNF804A ZNF804B ZNF805 ZNF808 ZNF81 ZNF813 ZNF814 ZNF816 ZNF821 ZNF823 ZNF827 ZNF829 ZNF83 ZNF830 ZNF831 ZNF835 ZNF836 ZNF837 ZNF839 ZNF84 ZNF841 ZNF843 ZNF844 ZNF845 ZNF846 ZNF85 ZNF853 ZNF860 ZNF875 ZNF878 ZNF879 ZNF880 ZNF891 ZNF90 ZNF91 ZNF92 ZNF93 ZNF98 ZNF99 ZNFX1 ZSCAN1 ZSCAN10 ZSCAN12 ZSCAN16 ZSCAN18 ZSCAN2 ZSCAN20 ZSCAN21 ZSCAN22 ZSCAN23 ZSCAN25 ZSCAN26 ZSCAN29 ZSCAN30 ZSCAN31 ZSCAN32 ZSCAN5A ZSCAN9 ZUP1 ZXDA ZXDB ZXDC ZZZ3

Column: 41598_2020_60688_MOESM5_ESM.xlsx-Sheet1-Supplementary_Table_4
Caption: we first analyzed published gene profiling datasets from non- and CNS-derived murine ECs (GSE358028, GSE**4**)  Supplementary Table 4
Genes (16): EGR1 ERG ETS1 FOXC1 FOXF2 FOXQ1 KLF11 KLF12 KLF2 LEF1 LMO2 SOX18 SOX7 TAL1 TCF3 ZIC3
